Source: Rummagene, which extracts columns of genes from supplementary tables. Genes are given as human symbols even where the study used another organism, and not in the table's order.

Genes (35): ADGRG3, AFP, ANGPT2, AURKA, C8A, CALCA, CDC20, CYP2C9, CYP2E1, DLK1, EPHA1, ESR1, FABP1, FCRLA, GLS2, GLUL, GNMT, GPC3, HAL, HAMP, IGF2, IMP3, LAMA3, LCAT, LGR5, MYCN, NRCAM, PCK1, PTGDS, RRM2, SAA2, SDS, TERT, THY1, TNNC1
Column: mmc1.pdf-0-Unnamed_0; mmc4.pdf-40-Unnamed_0

Paper: PMC12355071
